Gene lists read by software from the paper's tables and supplementary files (Rummagene). Names were converted to human gene symbols, whatever the organism studied; row order is not kept.

Genes (726): AASS, ABCC3, ABCG2, ABHD11, ABLIM3, ACKR3, ACOT11, ACOT4, ACP5, ACSL1, ACSL6, ACTN1, ACVRL1, ACY3, ADAM8, ADAMDEC1, ADAMTS2, ADCY3, ADGRD1, ADGRE1, ADGRE2, ADGRG5, ADRB1, AEBP1, AFF3, AHNAK, AHR, AK4, ALCAM, ALDH1A1, ALPK3, AMER2, AMIGO2, AMOTL2, AMZ1, ANGPTL2, ANGPTL4, ANGPTL6, ANK1, ANKRD28, ANKRD35, ANKRD55, ANKRD9, AP1S3, APOBR, AQP1, ARC, AREG, ARFGEF3, ARHGAP10, ARHGAP18, ARHGEF3, ARL4C, ARL4D, ARL5C, ASCL1, ASCL4, ASGR1, ASIC4, ASIP, ASPM, ASRGL1, ATAD3C, ATOH8, ATP1A3, ATP1B2, AURKB, AZGP1, AZI2, B3GNT7, B4GALNT3, BATF, BATF3, BCAR1, BCL3, BEX2, BHLHE40, BIRC5, BIRC7, BMP2, BNIP3, BRIP1, BST1, BUB1, BUB1B, C11orf21, C12orf42, C19orf84, C1QTNF4, C20orf144, C3orf70, CA8, CACNA2D4, CADM1, CADM2, CALCR, CALCRL, CARD14, CASP5, CATSPER1, CBFA2T3, CCDC170, CCDC80, CCL17, CCL3L3, CCL4L1, CCL4L2, CCL5, CCN1, CCNA2, CCNB1, CCNB2, CD109, CD151, CD274, CD38, CD44, CD48, CD52, CD72, CD80, CDCA3, CDCA7L, CDCA8, CDH13, CDH23, CDH26, CDK1, CDK14, CDKN3, CDYL2, CEACAM1, CELA1, CENPA, CENPE, CENPF, CENPK, CFI, CHGB, CHI3L1, CHRNA1, CHST2, CIMAP1B, CITED1, CKAP2L, CKM, CLCN4, CLDN1, CLDN3, CLEC12A, CLEC1A, CLEC5A, CLEC9A, CLMN, CMTM2, CMTM5, CNN2, CNTFR, CNTN1, CNTNAP2, COL27A1, COL9A2, COL9A3, COLEC12, CORO6, CPA6, CPNE8, CRB1, CREB5, CRHBP, CRTC3, CSGALNACT2, CST6, CSTA, CTXN1, CXADR, CXCL10, CXCL12, CXCL2, CXCR2, CXXC4, CYP19A1, CYP27C1, CYSLTR1, DAPK1, DDTL, DDX3Y, DEGS2, DENND2A, DEPP1, DGKH, DHRS9, DIO2, DIRAS1, DKK3, DLGAP3, DLL1, DLL3, DMXL2, DNAH14, DNAH17, DOCK5, DOCK6, DPP4, DPYD, DSE, DTNA, E2F1, EDN1, EDNRB, EEF1A2, EEF1G, EFHB, EGFL7, EGFR, EGLN3, EIF1AY, ELAVL4, EMILIN2, EML6, EMP1, EMP3, ENPP1, EPAS1, EPOP, ERBB4, ERC2, ESCO2, EXPH5, EYA2, F13A1, F2RL1, F3, FABP3, FABP7, FAM110B, FAM111B, FAM131B, FAM171B, FAM20A, FAM20C, FAM241B, FBLN2, FBXO2, FCGR2B, FCMR, FERMT1, FGD1, FGF12, FGR, FILIP1L, FLNA, FLNB, FLVCR2, FN1, FOSL2, FOXM1, FPGT-TNNI3K, FPR2, FRRS1, FRY, FSIP2, FZD9, G0S2, GABRB2, GALC, GALNT13, GAP43, GARIN4, GAS1, GCHFR, GCLM, GCNT1, GDAP1L1, GFOD1, GGH, GINS2, GIPC3, GLIPR1L2, GLIPR2, GMPR, GNG12, GNLY, GPR162, GPR82, GPRASP1, GRIA2, GRID2, GSTM3, GSTM5, GTSE1, GTSF1, GUCY1A1, H1-5, HAMP, HAPLN3, HBEGF, HCAR2, HIVEP2, HK3, HLA-DQB2, HMGB3, HMMR, HOPX, HRH1, HS3ST3B1, HSD11B1, HTRA4, ICAM3, ICAM4, IFI27, IFI6, IFNE, IGF2BP3, IGF2R, IGFBP2, IGFBP3, IGFBP5, IGSF10, IL15, IL1R2, IL21R, IL2RA, IL3RA, IL4I1, IL7R, INKA1, INPP4B, IQCN, IQGAP1, IQGAP3, IRAG1, ISG15, ISG20, ITGA4, ITGA7, ITGAV, ITGB3, ITGB7, ITIH5, ITM2C, ITPR1, IZUMO1, JAML, JHY, JPH4, KANK2, KATNAL1, KBTBD12, KCNAB2, KCNE1, KCNF1, KCNIP1, KCNMA1, KCTD7, KDM5D, KIAA1958, KIF17, KIF18A, KIF23, KIF26B, KIF2C, KIFC3, KLHDC8A, KLRC2, KMO, KNL1, LASP1NB, LBH, LGALS3, LGI2, LHB, LILRB3, LILRB5, LINGO3, LIPG, LMCD1, LMNA, LONRF3, LPL, LRATD2, LRFN4, LRP5, LRRC36, LRRC4, LRRK2, LRRN1, LSMEM1, LSP1, LUZP2, LYVE1, LYZ, MACC1, MAGI1, MAL, MAMDC2, MAOA, MAP3K6, MAPK13, MATK, MCOLN2, MDFIC, MDK, ME1, MED12L, MEI1, MELK, MELTF, MEST, MFGE8, MFSD6, MGP, MICAL2, MKI67, MMP11, MMP19, MMP28, MMRN2, MND1, MORC1, MORN4, MPEG1, MRC1, MS4A4E, MT1G, MT1M, MT3, MTCL1, MTFR2, MYCL, MYO1G, MYOZ1, NAALADL2, NAV2, NBL1, NCAM2, NCAPG, NCMAP, NCS1, NDC80, NDN, NDRG1, NDRG4, NES, NFIL3, NIBAN1, NIBAN2, NKAPL, NKG7, NLGN4Y, NLRC5, NME8, NNAT, NOD2, NPW, NQO1, NR3C2, NRGN, NRN1, NRROS, NSG2, NT5DC2, NTRK2, NUDT11, NUP210, NUPR1, OCIAD2, OLFM2, OLIG1, OMG, OSBPL6, OXER1, P2RY11, P2RY12, P3H2, P4HA2, PALLD, PAPSS2, PAQR5, PARD3B, PBK, PCDH12, PCDH15, PCLAF, PCSK1N, PDE4B, PDE6G, PDGFRA, PGCKA1, PHACTR3, PHF19, PHYHIPL, PID1, PIP5K1B, PIR, PKD2L1, PKDCC, PKIB, PLA1A, PLAU, PLEC, PLEK2, PLEKHG2, PLEKHG3, PLEKHG5, PLEKHH2, PLK1, PLP2, PLXDC1, PLXNA1, PLXNC1, PMFBP1, PMP22, PNMA5, POGLUT3, PPA1, PPARG, PRC1, PRKAR1B, PRKAR2B, PROC, PROX2, PRR5L, PRR7, PRRT1, PTCRA, PTGDS, PTN, PTPN22, RAB27A, RAB42, RARA, RARRES2, RASL11B, RBP1, RBP7, RGCC, RGL1, RGS13, RNASE1, RNASE2, RNF144A, RNF175, ROBO4, ROR2, RPH3AL, RPS17, RPS4Y1, RRM2, RSAD2, RTN1, S100A10, S100A16, S100A8, S1PR1, SALL1, SAP30, SASH1, SAXO2, SCARF1, SCG3, SCN3A, SDC2, SDS, SDSL, SECTM1, SEL1L3, SEMA4A, SERINC2, SERPINB8, SERPINE1, SESTD1, SGO1, SGSM1, SH2D2A, SH2D4A, SH3BP4, SH3BP5, SH3PXD2B, SHB, SHC2, SHD, SHE, SHF, SHISAL2A, SIDT1, SIGLEC1, SIGLEC5, SIPA1L1, SIRPB1, SLAIN1, SLAMF8, SLC16A10, SLC16A6, SLC16A8, SLC22A15, SLC22A17, SLC26A11, SLC28A1, SLC2A10, SLC2A3, SLC2A6, SLC38A6, SLC39A8, SLC41A2, SLC6A6, SLC7A5, SLC9A7, SLCO3A1, SLIT2, SLPI, SMN2, SMOC1, SNTB1, SNX10, SNX22, SOBP, SOX8, SPA17, SPAG4, SPAG6, SPC24, SPC25, SPNS3, SPOCK3, SPSB1, SSBP2, ST18, STK39, STON2, SUSD1, SYCP2L, SYDE1, SYNE3, SYNPO2L, SYTL3, TACC3, TAGLN2, TAL1, TAMALIN, TANC2, TBC1D2, TBC1D8, TCIM, TCN2, TES, TEX9, TGFB2, THBD, THBS1, TIE1, TIGD3, TIMP1, TK1, TLE2, TMEM100, TMEM158, TMEM163, TMEM178B, TMEM238, TMEM273, TMSB15A, TMSB15B, TMSB4Y, TMT1B, TNC, TNFAIP8, TNFRSF11B, TNFRSF13C, TNFRSF21, TNFRSF25, TNFSF18, TNNI2, TNR, TNS1, TOP1MT, TOP2A, TPD52, TPRG1, TPX2, TRDMT1, TREM1, TRIB2, TRIM61, TROAP, TRPM3, TRPS1, TSHZ3, TSPAN13, TSPAN32, TSPAN33, TSPAN4, TSPAN7, TUBB6, TXLNB, TXNDC5, TYMS, UBE2C, UBE2T, ULBP2, USP44, USP9Y, UTY, VAV3, VDR, VEGFA, VGF, VIPR1, VIPR2, VWA1, WASF1, WDR54, WIPF3, WNT5B, ZBP1, ZBTB9, ZDBF2, ZDHHC18, ZDHHC19, ZFY, ZFYVE9, ZNF385C, ZNF662, ZNF711, ZNF804A, ZNF853
Column: 40478_2024_1837_MOESM2_ESM.xlsx-Table_S7-Table_S7_List_of_differentially_expressed_genes_between_IDH-WT_and_IDH-Mut_tumors_per_MG-TAM

Genes (15): ADAM8, AQP9, CCL20, CCL7, CD36, CLEC5A, CXCL1, CXCL5, CYP1B1, HK2, MARCO, MMP19, MMP9, SEMA3C, SLAMF9
Column: 40478_2024_1837_MOESM2_ESM.xlsx-Table_S8-Table_S8_Dervied_gene_signatures_for_mesenchymal_BMD-TAM_and_MG-TAM_Pro-Inf

Genes (13): CCL3, CCL3L1, CCL3L3, CCL4, CCL4L2, CD83, CH25H, EDN1, EGR3, IL1A, OLR1, RASGEF1C, TAL1
Column: 40478_2024_1837_MOESM2_ESM.xlsx-Table_S8-Unnamed_1

Genes (644): ABCA2, ACOD1, ACP5, ACVR1C, ADAM7, ADAMDEC1, ADAP1, ADARB2, ADCY5, ADGRG7, ADH1B, ADH4, ADH7, ADIRF, ADRA2C, AGR3, AHSP, AK5, AKAIN1, ALAS2, ALDH3B2, ALOX12B, ALOX15B, ANK3, ANKRD18A, ANKRD34C, ANO4, APLNR, APOA2, ARHGAP44, ARHGDIG, ASPA, ASPDH, ATL1, ATP2B3, ATP6V0A4, ATP8A1, ATP8A2, BHLHA9, BIRC7, BMP5, BOK, BPIFA3, BPIFB4, BPIFB6, C11orf87, C19orf33, C1QL3, C1QTNF8, C22orf31, C6, C6orf15, C7, CA7, CABP1, CABP5, CACNA1B, CACNA1I, CACNG2, CACNG3, CALHM3, CALML3, CALN1, CALY, CAMK1G, CAMK2A, CAMKK1, CAMKV, CAPN3, CARMIL2, CARNS1, CARTPT, CBLN2, CCK, CCKBR, CCL13, CCL24, CD209, CD22, CDC14C, CDH9, CDKL2, CEACAM16, CEBPE, CELF4, CERCAM, CES4A, CES5A, CFC1, CFD, CFHR1, CHADL, CHD5, CHGA, CHIT1, CHRM1, CHRNB3, CIDEA, CILP2, CKMT1A, CKMT1B, CLCA2, CLCA4, CLDN11, CLEC2L, CLEC4G, CMA1, CNDP1, CNNM1, CNTN2, CNTNAP4, COL10A1, COL15A1, COL6A5, COL9A1, CORO6, CPA3, CPLX1, CPLX2, CPLX3, CPNE6, CPNE7, CPNE9, CPZ, CREG2, CRHBP, CRLF1, CRLF2, CRYM, CSAG1, CSF3, CST7, CT45A3, CT47B1, CTAG2, CTAGE6, CTRB1, CTSG, CTXN3, CUX2, CYP4X1, CYP4Z1, CYS1, CYSLTR1, DAZ1, DBNDD2, DCAF4L2, DDN, DEFA1B, DLG2, DLGAP2, DMTN, DNAH17, DNAJC5G, DNAJC6, DNASE2B, DPEP1, DPT, DRD1, DRD5, DSC1, DSG1, DYNLT4, EDDM3B, EDIL3, EGR4, EHF, EIF4E1B, EMX1, ENPP2, EPHB6, ERICH5, ERMN, FA2H, FABP4, FAM131C, FAM163B, FAM187B, FAM90A12, FAM90A15, FATE1, FBLN2, FBXL16, FBXO2, FBXO47, FCER2, FER1L6, FERD3L, FFAR1, FGF13, FOLH1, FOXA2, FRMPD4, FSHR, FSTL5, FXYD4, GABRA1, GABRA4, GABRA5, GABRA6, GABRB2, GABRD, GABRG2, GABRG3, GAD2, GALNT17, GALNT9, GC, GDA, GFRA4, GIP, GJB1, GJB5, GJB6, GJC2, GJD2, GLP2R, GNG3, GOLGA6D, GPR142, GPR143, GPR149, GPR17, GPR26, GPR6, GPR62, GPR83, GREM1, GRIN1, GRIN2A, GRIN3A, GRM3, GRM4, GSG1L2, HAPLN2, HAS1, HBA1, HBD, HBG1, HBG2, HBM, HCAR2, HCAR3, HCN1, HHATL, HHIP, HIPK4, HLA-DQA2, HMGCLL1, HOXB5, HOXB9, HOXC12, HOXD1, HPCA, HPCAL4, HPSE2, HRH3, HS3ST2, HSD17B2, HSPA2, HTR1A, HTR1E, HTR2C, HTR3A, HTR5A, ICAM5, IDI2, IFNA2, IFNA21, IGLL5, IKZF3, IL1RAPL2, IP6K3, IQSEC3, IRS4, ISL1, ISLR, ITGAD, ITLN1, JAKMIP3, JCHAIN, KCNA4, KCNAB2, KCNC2, KCNG3, KCNG4, KCNH1, KCNH3, KCNK1, KCNS1, KCNS2, KCNT1, KCTD4, KDF1, KHDRBS2, KIF12, KIF5A, KISS1R, KLHL1, KLHL30, KLHL32, KLK6, KLK7, KLK8, KRT1, KRT14, KRT17, KRT222, KRT31, KRT36, KRT72, KRT81, KRT83, KRT9, KRTDAP, LCN12, LCNL1, LDB3, LGI3, LGR6, LHPP, LHX8, LILRB5, LMTK1, LOC102723407, LOC102724971, LPA, LRIT1, LRP2, LRTM2, LY6D, MAG, MAGEA3, MAGEC2, MAGEC3, MAL, MAL2, MAP1LC3C, MAP7, MAP7D2, MBP, MC3R, MC4R, MCHR2, MEPE, MLPH, MMRN1, MOBP, MOG, MOGAT2, MPP7, MPPED1, MRGPRE, MROH9, MSMP, MSX2, MT-CYB, MUC3A, MYADML2, MYH1, MYH13, MYH2, MYL2, MYMK, MYO1D, MYOCD, MYRF, NCR3, NECAB1, NECAB2, NEFH, NEFM, NEUROD6, NEUROG3, NGB, NGEF, NKAIN2, NKX2-8, NKX6-2, NMRK2, NMUR2, NODAL, NOS2, NPAS4, NPBWR1, NPBWR2, NPIPB8, NPM2, NPR1, NPS, NPSR1, NPY, NPY2R, NR1H4, NRAP, NRGN, NUTM2F, OCA2, OLFM3, OPALIN, OPN4, OR14I1, OR2AK2, OR2I1, OR2L13, OR2L2, OR2L3, OR2L5, OR2M3, OR2M4, OR5AK2, OR5B17, OR6B3, OR9A4, OTOS, OVOL3, P2RX2, P2RY2, PACSIN1, PAGE2, PAIP2B, PAK6, PARP15, PATE3, PCP4L1, PCSK2, PCSK6, PDE1A, PDGFRA, PDIA2, PDYN, PEBP4, PEX5L, PHF24, PHOX2B, PHYHIP, PKD2L1, PKP3, PLCH2, PLCL1, PLCXD3, PLEKHG7, PLEKHH1, PLP1, PLPP2, PNMA5, PNOC, POTEE, POTEF, POTEG, PPEF2, PPP1R14A, PPP1R16B, PPP4R4, PRB1, PRKCB, PRKCG, PRLHR, PROKR2, PRR18, PSD, PSG7, PTER, PTGDS, PTGFR, PTPN5, PVALB, PYDC1, RAB3A, RAB6C, RAPGEF5, RASAL1, RAX, RBFOX1, RBM11, RBP4, REG1B, REG4, RESP18, RFPL1, RFPL2, RHOXF2, RIMBP2, RNASE1, RPRML, RPSA2, RS1, RSPO3, RTL3, RTN4RL1, RXFP1, RYR2, S1PR5, SAA1, SACK1A, SACK1B, SCARA5, SCNN1A, SDR16C5, SEC14L5, SELP, SERPINB13, SERPINB7, SFTPC, SH3GL2, SH3TC2, SHISA2, SHISA8, SHISAL1, SIGLEC1, SIGLEC6, SLC12A5, SLC17A7, SLC22A10, SLC24A2, SLC30A3, SLC32A1, SLC35F3, SLC39A12, SLC45A3, SLC4A10, SLC5A11, SLC60A1, SLC6A15, SLC6A17, SLC6A7, SLC7A4, SLC8A2, SMCP, SMIM43, SMPX, SNAP25, SNAP91, SNCA, SNCB, SNCG, SOD3, SOFU1, SOHLH1, SOWAHA, SOWAHB, SPANXC, SPATA31A5, SPATS1, SPINK8, SPOCK3, SPP2, SPRR1B, SPRR2A, SPRR2D, SPRR2E, SST, SSTR1, SSTR4, ST18, STXBP6, STYK1, SULT1B1, SULT4A1, SV2B, SYN1, SYNDIG1L, SYNGR3, SYNPR, SYT1, SYT10, SYT13, SYT4, SYT9, TAC1, TACR3, TAFA4, TAS2R39, TAS2R60, TBC1D3G, TBC1D8B, TBR1, TESPA1, TF, TFAP2C, TGFBR3L, THEMIS, TKTL1, TMEM125, TMEM130, TMEM132D, TMEM144, TMEM151A, TMEM171, TMEM212, TMEM235, TMEM244, TMEM278, TMEM45A, TMEM61, TMEM63A, TMPRSS11D, TMPRSS3, TNFSF9, TP53TG5, TPPP, TPSAB1, TPSB2, TPSD1, TRHDE, TRIM49D1, TRPM1, TRPV5, TRPV6, TSHR, TSPEAR, TUBA8, UGT2B17, UGT2B4, UNC13C, USP17L11, USP17L20, USP17L22, USP17L23, USP17L24, USP17L25, USP17L26, USP17L27, USP17L28, USP17L29, USP17L30, UTS2R, VIP, VN1R5, VSNL1, VSTM2L, VWA5B2, WIF1, WNT1, WNT10B, WNT3A, WSCD2, XCL2, XIRP2, ZBED2, ZDHHC11B, ZFP57, ZNF280A, ZNF536
Column: 40478_2024_1837_MOESM2_ESM.xlsx-Table_S10-Table_S10_List_of_differentially_expressed_genes_between_IDH-WT_paired_primary_and_recurrent_GLASS_bulk_RNA-seq

Genes (261): ADAMTS14, AKNAD1, ALDH1L1, ANKRD1, ANPEP, AQP3, ARHGAP11A, ARHGAP11B, ARHGEF35, ARHGEF39, ATP2A1, AUNIP, AURKA, AURKB, B4GALNT3, BIRC5, BRCA2, BRIP1, BRS3, BUB1B, C10orf120, C21orf58, CBX2, CCDC150, CCER2, CCL8, CCNA2, CCNB1, CCNB2, CD248, CD38, CDC20, CDC25A, CDC25C, CDC45, CDC6, CDCA2, CDCA3, CDCA4, CDCA5, CDK1, CDKN2C, CDT1, CENPA, CENPE, CENPF, CENPK, CENPM, CENPU, CENPW, CEP152, CFAP126, CHAF1B, CHEK1, CHEK2, CHRNA5, CHRNA9, CHTF18, CLSPN, COL1A1, COL1A2, COL3A1, COL4A1, COL4A2, COL5A1, COL5A2, COL6A2, COL6A3, COLEC11, CRABP1, CXCL5, DDX11, DEPDC1, DEPDC1B, DHRS2, DLGAP5, DLX2, DNMT3B, DOK2, DPEP1, DTHD1, DTL, E2F1, E2F2, E2F8, EBF3, EME1, ERCC6L, ESCO2, ESPL1, EXO1, EXOC3L2, EZH2, FANCA, FANCD2, FANCI, FCGR2C, FEV, FOXN4, FSTL5, FUT7, FZD10, GADD45G, GAL, GAS2L3, GINS2, GJC1, GTSE1, H1-5, H2AC11, H2AC12, H2AC17, H2AC8, HAND2, HASPIN, HELLS, HJURP, HMGB2, HOXA6, HOXB2, HOXB3, HOXB4, HOXC11, HOXC13, HOXD3, HOXD4, HOXD9, HSPG2, HTRA3, HUNK, IGF2BP3, IGSF9, INSM1, IRX5, ISL2, KIF11, KIF15, KIF18A, KIF20A, KIF23, KIFC1, KNL1, KRT18, LAMC3, LIMD2, LMNB1, LMO1, LMX1A, LOXL2, LPL, MCM10, MCM2, MELK, METTL1, MFAP2, MGAT4C, MKI67, MKX, MMP12, MMP13, MMP9, MND1, MNX1, MSMP, MXD3, MYB, MYBL2, NCAPG, NCAPH, NDC80, NEIL3, NEK2, NHLH2, NKX2-1, NKX3-2, NLRP11, NPR3, NUF2, NUSAP1, ODAD2, ONECUT2, OR52E2, ORC1, ORC6, OTX2, PAX5, PCOLCE, PCP4, PIF1, PITX1, PKMYT1, PLEKHS1, PLK4, PNLIPRP3, POLE, POLQ, PPDPF, PRC1, PRND, PTTG1, RAD51, RAD51AP1, RAD54L, RECQL4, RMI2, ROR1, RRM2, RTKN2, RUMY2, SACK1D, SDF2L1, SERPINH1, SFRP2, SIM2, SIX3, SKA1, SKA3, SKIDA1, SLAMF9, SLC15A2, SLC1A4, SMC4, SPAG5, SPATA31E1, SPC24, STRA6, SVEP1, SYNPO2, SYTL1, SYTL4, TACC3, TACSTD2, TEAD4, TEDC2, TEKT1, TICRR, TIMP1, TK1, TLX3, TMEFF1, TONSL, TP73, TPX2, TRIP13, TROAP, TTK, TUBB6, TYMS, UBE2C, UBE2S, USH1C, VWA1, WDR49, WDR62, WEE1, XRCC2, ZAP70, ZNF492, ZNF695, ZNF732, ZWINT
Column: 40478_2024_1837_MOESM2_ESM.xlsx-Table_S11-Table_S11_List_of_differentially_expressed_genes_between_IDH-Mut_paired_primary_and_recurrent_GLASS_bulk_RNA-seq

Paper: PMC11328419 (part 2 of 2)
